Paper: PMC12140389
Gene lists read by software from the paper's tables and supplementary files (Rummagene). Names were converted to human gene symbols, whatever the organism studied; row order is not kept.

Column: ADVS-12-2415948-s001.docx-3-Gene_name
Genes (22): ACTB, CCL17, CD226, CD86, FOXP3, IL17A, IL17F, IL18, IRF4, IRF7, IRF8, IRF9, MMP9, NLRP3, PIAS1, PIAS3, STAT1, STAT2, STAT3, TLR2, TLR3, TLR4
